Gene lists read by software from the paper's tables and supplementary files (Rummagene). Names were converted to human gene symbols, whatever the organism studied; row order is not kept.

Genes (19): TMCO1, ARHGEF12, CADM2, ETS1, ANTXR1, ANKH, SIX6, EXOC2, AFAP1, FMNL2, CDH11, BICC1, LMX1B, PDE7B, ANGPT1, MECOM, PMM2, GAS7, THSD7A
Column: 12920_2021_Article_921.nxml--Nearby_containing_Gene
Caption: significantly the EAF was enriched or depleted across the Koreans and continental groups (Fig. **2**)  Effect allele frequencies (EAFs) of intraocular pressure related single nucleotide polymorphisms in East Asian groups including KoreansCTTNBP2;LSM8CAV2;CAV1SIX6;SALRNA1ANGPT1TMCO1ARHGEF12EXOC2LINC01214;TSC22D2MVB12B;LMX1BLINC02322;C14orf39THSD7AFMNL2TFAP2B;PKHD1CDH11ABRA;ANGPT1FOXF2;FOXCUTABCA1;SLC44A1AFAP1LINC00574;LOC102724511ANKHSEMA3C;LOC105369146SIX6PMM2BICC1TFEC;TESTRIOBP;H1F0ANTXR1MECOMME3;PRSS23ETS1GNB1L;TXNRD2CADM2LMX1BPDE7BDGKG;LINC02052GAS7

Paper: PMC7962394
